Gene lists read by software from the paper's tables and supplementary files (Rummagene). Names were converted to human gene symbols, whatever the organism studied; row order is not kept.

Genes (13): NEK4 ANKK1 ANKRD1 ANKS6 NEK1 ANKRD53 ANKS3 NEK3 ANKRD42 NEK7 NEK11 ANKS1A ANKFY1
Column: 41398_2020_1056_MOESM6_ESM.xlsx-bp_fixed-Table_3_Genotyping_of_second_run_of_candidates_with_PLINK_output
Caption: Table S3

Genes (6): TUBB1 ANK3 BRD2 NEK7 NEK3 ANKRD1
Column: 41398_2020_Article_1056.nxml--Gene
Caption: the dbGaP family dataset (Tables 1, 2), we consider the variants presented in Table **3**  Selection of most promising candidatesBRD2ANK3NEK7NEK3TUBB1ANKRD1

Genes (57): RING1 FAT2 PDE4DIP DMXL1 COL11A2 DTHD1 ERC2 AARS2 RPL3L NOM1 SLC39A7 CACNA1I CHUK MUC2 CROCC ANK1 ITIH4 NLRP5 NEK3 APMAP GAS2L3 NLRP2 COL6A5 ANK3 UNC5C DSTYK JUP TUBB1 SLC7A13 BDP1 PLEKHG3 CCDC141 RBL2 VSTM5 SH3BP5 ZNF883 OR10C1 NDUFAF1 APP DNMBP ZFHX4 LRRC37B TENM4 SYNE1 MATN1 TLR10 TGM7 NLRP1 MACF1 TRABD2A CUL9 TRAPPC10 PROSER2 BRD2 AGBL1 TGM1 CPVL
Column: 41398_2020_1056_MOESM4_ESM.xlsx-all_fixed-Table_1_Genotyping_of_first_run_of_candidates_with_PLINK_output
Caption: Table S1

Paper: PMC7652854
